Paper: PMC6635387
Gene lists read by software from the paper's tables and supplementary files (Rummagene). Names were converted to human gene symbols, whatever the organism studied; row order is not kept.

Column: 41598_2019_Article_46545.nxml--Protein
Caption: Fig. 4, Table **2**  Transcriptome of human islets and pseudoislets: Note the higher levels of islet cell markers and the lower levels of extracellular matrix (ECM), apoptotic and inflammation markers in pseudoislets compared to islets. Endo, Endocrine; Aci, Acinar; Duct, Ductal; Endoth, Endothelial; PSCs, pancreatic stellate cells; MII/M, MHC class II and Mast cells (expressing cells according to ref.39)ExoGlucagonSSTPPYPCSK2TM4SF4DPP4CACNG4PRKCGPRG4PTGER3CD93 moleculeADAACKR3CDH5CIB1ESAMICAM1LAMA4LAMC2MYH9PECAM1PODXLPODXL2PCDH12SCARF1SELESDK2VWFGJA1Interleukin 6CCL3CCL4CXCR4CXCL17IL18BPIL1RL1IL32IL18R1IL1R2DNA Damage Inducible Transcript 3DDIT4G0S2GRAMD4STEAP3EGLN3ERO1AECSCRGADD45BSGK1TMEM173BCL6BMP6EGR1ROBO4
Genes (50): ADA, LAMC2, SGK1, ECSCR, STEAP3, IL33R, CCL3, TM4SF4, CCL4, CDH5, DPP4, IL32, PTGER3, BMP6, BCL6, CXCR4, EGLN3, IL18BP, PCSK2, ERO1A, VWF, G0S2, LAMA4, SELE, CXCL17, PPY, GADD45B, CACNG4, IL18R1, GJA1, PRG4, SST, CIB1, PCDH12, PODXL2, PODXL, ACKR3, GRAMD4, ESAM, IL1R2, STING1, ICAM1, ROBO4, SDK2, PECAM1, MYH9, DDIT4, PRKCG, SCARF1, EGR1
